Paper: PMC11229417
Gene lists read by software from the paper's tables and supplementary files (Rummagene). Names were converted to human gene symbols, whatever the organism studied; row order is not kept.

Column: nihms-2002358.nxml-Table_1-Gene
Genes (21): AMER2 CSNK1A1 CTHRC1 DDIT3 DKK1 EGR1 FZD1 MCC MESP1 NHERF1 NKD2 NOTUM NPHP4 PCDH7 PCDH8 SHISA6 SIAH2 SOX10 TLE1 TMEM88 WNT5A

Column: NIHMS2002358-supplement-supplemental_data.pdf-0-qPCR_Primers
Genes (22): CDX2 DKK1 EOMES GATA4 HAND1 HPRT1 ISL1 MIXL1 MSGN1 MYH6 NANOG NKX2-5 PAX2 POU5F1 SOX17 SOX2 TBX5 TBXT TET1 TET2 TET3 TMEM88

Column: NIHMS2002358-supplement-supplemental_table.xlsx-Sheet1-Gene
Genes (246): ABI3 ABLIM2 ABR ACAP1 ACOT7 ACP5 ADAP1 ADCY7 ADM5 ADTRP AGT AIRE AKAP12 AKR7L ALS2CL APLNR APOA1 APOA4 AQP7 ARHGEF4 ASB16 ASCL2 ASGR1 ATP2A1 BAIAP2L2 BCL2L14 BEST2 BGLAP BRICD5 C14orf180 C1QTNF1 C1QTNF8 CALHM2 CALML4 CAPN3 CARD9 CCDC17 CD14 CD74 CD79B CD93 CDC25B CFAP251 CFD CHADL CHST8 CIBAR2 CILP2 CIMIP5 CLDN18 CLEC4G CLIC3 COL7A1 COLEC11 COX16 COX4I2 COX6A2 CPA1 CPT1B CRYAB CSF3R CTSF CX3CL1 CYB561 DMGDH DMPK DOK3 DOK7 DPEP3 DPP6 DPPA3 EGFL7 EMILIN1 ETV2 F2RL3 F7 FAM131A FAM217B FBN3 FIGNL1 FILIP1 FMN1 FRMD4A FTCD FXYD1 FXYD2 FYB2 GAB4 GARIN5B GDF15 GDF2 GHRL GJC2 GNGT2 GPD1 GPR61 GPSM1 GPT GRK1 GSG1L GZMM HNF1A HPCAL1 HSPB7 HSPB9 IFITM10 IGF2 IL17REL IP6K3 IRAG1 ISG20 JAK3 KCNA3 KCNH2 KCNN3 KCNQ1 KISS1 KLHDC7B KLHL30 KLK6 KRT4 KRTAP10-2 LCN10 LDB3 LEFTY2 LFNG LGALS1 LIMK1 LIMS2 LPIN1 LRTM2 LTB4R LTB4R2 MAP2K3 MCF2L MCHR1 MEI1 MFNG MICAL2 MISP MOB2 MROH6 MST1R MUC6 MXRA8 MYO7A NCS1 NFAM1 NKPD1 NLGN2 NLRP6 NMBR NNAT OBSCN OTOF OVOL3 OXR1 PABPC3 PAPOLB PCDH12 PCDHB3 PDIA2 PF4 PHKG1 PIK3IP1 PIWIL2 PKP3 PLCH2 PLEC PLIN4 PLPP7 PNMA8B PNOC PODNL1 PPP1R3B PPP2R2C PRCD PRKCZ PROP1 PROZ PRSS3 PRSS33 PTGER1 PTGER3 PTGES PTPRE RAD9A RAP1GAP2 RASGRP3 RASIP1 RBM47 RDH5 RIN1 RNF112 RPH3AL RXRA SDSL SGK2 SH2B2 SH2D2A SH3BP2 SLC16A8 SLC25A22 SLC25A34 SLC25A45 SLC26A1 SLC34A3 SLC43A2 SLC5A5 SMPX SRMS SSTR3 SSTR5 ST6GALNAC6 STAP2 STOM STPG4 SULT1A2 SUSD2 SYCN TAF7L TCP11 TMC8 TMEM184A TMEM278 TMEM82 TNFRSF25 TNFSF13 TNNI3 TOR4A TP53AIP1 TPM4 TRPV2 TSPOAP1 TTLL10 TYROBP UTS2R WFDC1 WFIKKN1 WFIKKN2 YJEFN3 ZDHHC11 ZNF502 ZNF506 ZNF608 ZP3

Column: NIHMS2002358-supplement-supplemental_table.xlsx-Sheet1-Gene_1
Genes (264): ABTB3 ACRBP ACVRL1 ADAMTS4 ADRB3 AKR7A3 ALDH3A1 ALOX15B AMN ANGPTL2 ANK1 ANKRD33 ANO9 ARHGAP4 ARHGAP40 ARL5C ATP2B2 ATP6V0A4 BCL2L10 BDKRB2 BOLL BTBD17 BTN1A1 C12orf56 C17orf107 C19orf67 C1QTNF12 C1RL C1orf94 C22orf15 C3orf62 CALCB CALY CAMK2A CCDC125 CCDC81 CCDC88B CCNP CD177 CD300A CD8A CDX1 CDX4 CELF3 CEND1 CFAP100 CFAP300 CHAD CHP2 CHRNA4 CKM CLDN11 CMKLR1 CMTM2 CNPY1 CNTN2 COL16A1 CPEB1 CRIP1 CSPG5 CYP26C1 DCDC2 DENND2D DES DHH DHRS4L2 DLEC1 DNAJA4 DNHD1 DOCK2 DRC11 DUOX2 DUOXA2 DUSP26 DYNLT5 EDN3 EID3 EMC10 EML2 ERAS FAIM2 FAM110A FAM43A FBXO4 FGD3 FGF17 FGF5 FRMD4B FZD9 G0S2 GAL3ST4 GARIN5A GCM2 GJA4 GNG13 GPR37L1 GPR75-ASB3 GPR88 GRM1 GSDMD GSTM1 GUCY2D HCRTR2 HIC1 HMOX1 HOXB1 HPN HSPB6 HSPB8 HTR1A ICAM1 IKBKE IL17C IQSEC1 JPH4 KCNE3 KCNIP3 KCNS1 KIAA1755 KIRREL3 KLHL31 KRT7 LAG3 LHB LHCGR LMTK1 LRRC15 LRRC25 LTBR LTK LYPD3 M1AP MADCAM1 MALL MATK MEDAG MEIOB MEIOC METTL27 MFSD2B MGST2 MINDY1 MLKL MMP23B MOGAT3 MPZL2 MT1G MTNR1B MXRA7 MYOD1 NCCRP1 NDUFS2 NEFH NKX6-2 NPFFR2 NPY4R NRG1 NTSR1 OTOP1 OXCT2 PAH PCDH8 PCDHGA11 PEAK3 PES1 PHETA2 PHYHIP PHYHIPL PINLYP PKD2L2 PLA2G3 PLEK2 PLEKHA6 PLXNB3 PNCK POU3F4 PRDM16 PRPH PRSS22 PSKH2 PTGS1 PTPDC1 PYDC1 PYGM RDH13 RENBP RFPL2 RGN RHBDL1 RIMBP3 RIPK3 RIPOR3 RNF212 RPH3A RUFY4 RUSC1 RXRG S100A6 SBNO2 SCHIP1 SELENBP1 SEMA3G SIAH3 SKAP1 SKOR1 SLC13A3 SLC17A8 SLC17A9 SLC2A14 SLC30A8 SLC44A4 SLC4A10 SLC51A SLC52A1 SLC6A4 SLC7A4 SLFN13 SOD3 SOX10 SPEG SPIB SPON2 SST SSTR4 SYBU SYNE4 TBX4 TBXA2R TCEAL7 TCN2 TDRD5 TICAM1 TJP3 TMC6 TMEM176A TMEM176B TMEM179 TMEM190 TMEM213 TMEM40 TMEM45B TMEM88 TMIE TNFAIP2 TNFRSF18 TNFSF13B TRMT10A TSLP TSPO TTC22 TUBA8 TULP1 UPB1 VSIG2 VWA5B1 WDR97 WNT16 ZFP3 ZMYND10 ZNF232 ZNF354C ZNF44 ZNF75D ZXDA

Column: NIHMS2002358-supplement-supplemental_table.xlsx-Sheet1-Gene_2
Genes (365): ABCB4 ABHD1 ABHD12B ACOT2 ACTA1 ACTC1 ADAM33 ADAM8 ADAMTS10 ADM2 ADRA1A AGBL2 ALDH1A2 ALOX12 AMT AMZ1 ANKDD1B ANKMY1 ANKRD45 ANPEP ANXA2R APOB AQP5 ARHGAP22 ARHGAP36 ARHGAP45 ARHGEF37 ARMCX1 ARPP21 B3GALNT1 B3GNT3 B3GNT8 BBS5 BCAT1 BCDIN3D BCL6B BDH1 BICDL2 BRCA1 BRD1 C14orf39 C19orf33 CA3 CABYR CACNA1B CACNG3 CACNG6 CACNG8 CALHM6 CAMK1 CARTPT CATSPERE CBLC CCDC15 CCDC177 CCDC60 CCDC8 CD164L2 CFAP91 CHRM2 CLIP3 CNKSR1 CNN1 COL11A2 COL1A1 COL1A2 COL6A1 COL6A5 COL8A2 COL9A2 COPZ2 COX6B2 CPM CPZ CRIPTO CSPG4 CXCL2 CYP2R1 DCHS2 DEF6 DERL3 DKK2 DLG3 DMKN DNASE1L2 DPH1 DPM2 DPP7 DRD5 DSCAML1 DUOX1 DUOXA1 ECHDC2 ECT2L EDNRB EEF1A2 EGR2 EHHADH ELAVL3 ELF4 ELMO3 ELOVL3 EPHA10 EPO ERG ESPN ESYT3 EXO5 EXOC3L2 FAM221A FES FGF3 FGR FLT3LG FOXD4 FOXD4L1 FOXH1 FOXI2 FOXL1 FRZB FSTL3 FUCA2 GABRE GAL3ST3 GALR2 GCGR GDNF GJC3 GLDN GNAL GNG11 GNMT GON4L GPR143 GPR173 GPR4 GRIN1 GSN GSTM3 GTPBP3 HELZ2 HES3 HIF3A HLA-DPA1 HLA-G HLF HNF1B HOMER3 HOXB2 HOXB6 HPDL HSPA12B HSPA2 HSPA4L HTATIP2 HTRA4 HYAL2 IAH1 IKZF3 IRAK1 IRAK3 IRF5 IRGQ ITGA11 KCNA4 KCNA5 KCNA7 KCNAB3 KCNC3 KCNH3 KCNK10 KCNT1 KDELR3 KL KLF11 KLHL35 KLK10 KRTCAP3 KY LGR6 LOXL4 LRAT LRIF1 LRRC34 LY6H MAGEE1 MANEAL MAOA MAPK15 ME1 MEOX2 MESP1 MESP2 MFSD2A MICB MPG MPV17L MRGPRF MRO MTHFD1 MTTP MX1 MYH14 MYO15B MYORG NAV1 NCR3LG1 NDUFAF1 NEFM NEXMIF NGB NLRP14 NME4 NMI NMUR1 NOTUM NPBWR1 NPHS2 NPPB NPR3 NPTX2 NPY NR0B1 NUDT19 NXNL2 OCIAD2 ODC1 OLFM3 ONECUT1 OPLAH OPRL1 OSCP1 PAX8 PAX9 PGF PHACTR3 PHLDA2 PIEZO2 PIK3R5 PLA2G4C PLEKHN1 PLIN5 PLPP2 PODN POU5F1 PPM1N PPP1R14A PPP1R1B PPP1R36 PRELID2 PRSS8 PTER PTPN6 PYCARD PYCR1 QPCT QRFPR RAB19 RAB36 RAB37 RAD51C RAPGEFL1 RARRES2 RASGRF1 RBP4 RCCD1 RGPD8 RGS11 RGS22 RNF207 ROBO3 RPL39L RRAD RRP15 RSPH6A RWDD2B SAR1B SBSPON SCG2 SCT SHC4 SHROOM1 SLC15A3 SLC16A11 SLC22A31 SLC30A2 SLC43A3 SLC45A1 SLC49A3 SLC4A2 SLC6A20 SLC6A3 SLC6A7 SLC7A10 SMOC1 SNX10 SNX32 SOX15 SPAG6 SPATA32 ST8SIA5 STAT5A STEAP1B SYT11 TACR3 TACSTD2 TAGLN2 TAGLN3 TBR1 TBX1 TBX5 TBX6 TCEA3 TCIRG1 TDRD10 TEX14 TEX22 TFAP2E TGM2 THBD THEMIS2 TMEM154 TMEM235 TMEM61 TMEM97 TNFRSF10A TNFRSF10C TNFRSF8 TNK1 TRH TRIM26 TRIM67 TRIM72 TSPEAR TSTD1 TTBK1 TTC39A TTI2 TUBA4A TVP23A UBL4A UCN UPK3A VPS37B VRTN WIF1 WNT1 WNT5A ZDHHC1 ZFP42 ZFR2 ZMAT4 ZNF214 ZNF22 ZNF30 ZNF347 ZNF415 ZNF429 ZNF443 ZNF483 ZNF585A ZNF589 ZNF681 ZNF747 ZNF843

Column: NIHMS2002358-supplement-supplemental_table.xlsx-Sheet1-Gene_3
Genes (139): ABAT ABCC10 ACOT4 AKR1E2 ALPK3 ANKLE1 ARC ASCL5 BANK1 BHMT CA10 CATSPERQ CCDC180 CD40 CD8B CFLAR CGB7 CHODL CIDEA CLCN4 COMP CRH CSRP1 CTHRC1 CXCL5 CYP24A1 CYP27B1 DLX4 DRC1 DRC4 DRD4 DUSP2 DUSP23 ECHDC3 ECRG4 EFHC2 EPSTI1 ERN2 ERVMER34-1 ESR2 ETV7 FAM184B FGF10 FKBP11 FOXRED2 GALNT9 GATA5 GIPC3 GPER1 GRIN2D HLCS HOXD1 HSF4 HSPA1A HSPA1L IFI30 IFI6 IL10RA KCNK17 KCP KHDC1 LBX2 LRRC56 LTBP4 LYL1 MAL MLNR MYF6 NKX2-5 NKX2-6 NLGN3 NOL3 NPM2 NPW NRROS NT5DC2 OAS3 OLFM1 OTOG OXSM OXT OXTR PBX2 PCDHB1 PCDHGA10 PCDHGC3 PEAR1 PENK PLCXD3 PLEKHB1 PLSCR2 PNMA3 PNPO PPP1R3C PRKAR1B PROB1 PRR7 PTH2 RARB RASSF1 REC8 RGS4 RHBG RHCG SCIN SCP2 SERPINB1 SLC26A8 SLC46A2 SLC9A3 SLFN11 SNRPC SPDYA SPOCK2 STARD8 STRA6 SYT15 TBX15 THBS2 TPPP3 TRIM21 TSHR TTC9B TYMP TYSND1 UBXN10 USH1C VAMP5 VENTX VSTM5 WDR76 WDR90 WT1 ZAR1 ZNF280D ZNF619 ZNF737 ZNF799 ZNF875
